Paper: PMC4899613
Gene lists read by software from the paper's tables and supplementary files (Rummagene). Names were converted to human gene symbols, whatever the organism studied; row order is not kept.

Column: hgv201612-s14.xls-D1-D3-DSD-Supplementary_Table_14_Some_Interactions_Among_DSD_Genes
Caption: investigate the interactions (e.g., genetic and physical) of the genes included in this study (**Supplementary Table S14**)  Click here for additional data file
Genes (84): MAPK3 GRB10 PTCH1 IGF2 PAX6 AR NOTCH3 RAF1 BBS1 SHH NOTCH2 PCSK1 SNURF SOS1 ESR1 FGFR1 BBS4 FGFR2 ESR2 SHOX MAF GFRA1 FLT1 RUNX2 SOX3 POU3F4 HHAT SGCE DHH INSR CREBBP NR5A1 AHRR NR0B1 GNRH1 KCNK9 CTNNA3 CTNNB1 CYP26B1 STAR CPA4 FOXL2 NOTCH4 PDGFRA FOXP2 WT1 INS FGF2 RET NR5A2 EP300 CYP17A1 FGF8 PBX1 TP73 FOXC1 AMHR2 SIX3 NOTCH1 BLCAP FGF10 SOX9 PTGS2 AXIN1 LCT WWOX KRAS CYP21A2 CYP19A1 GATA4 MAPK14 PTPN11 GHR PTGDS TWIST1 PLP1 ROCK2 WNT2 GATA6 CYP11A1 HSD3B1 HSD3B2 TGFB1 HSD17B3

Column: hgv201612-s19.xls-D1-D3-Imp-Supplementary_Table_19_Imprinting_CNVs_and_ROH_overlapping_with_CNVs_in_DECIPHER; hgv201612-s12.xls-D1-D3-Imp-Supplementary_Table_12_Imprinting_CNVs_and_ROH
Caption: effect regions (⩾ 4.2 kb) (Supplementary Table S18) and imprinted genes (⩾ 1.8 kb) (**Supplementary Table S19**)  Click here for additional data file
Genes (21): PPP1R9A PEG10 TP73 MEST INS KCNQ1 SNURF CPA4 WT1 BLCAP IGF2 KLF14 ANKRD11 NDN SGCE ATP10A KCNK9 NNAT GRB10 FAM50B SNRPN

Column: hgv201612-s17.xls-D1-D3-DSD-Supplementary_Table_17_Small_ROH_Overlapping_with_DSD_Genes_no_CNVs_versus_CNVS_in_DECIPHER; hgv201612-s8.xls-D1-D3-DSD-Supplementary_Table_8_ROH_Overlapping_with_DSD_Genes_with_No_CNVs
Caption: patients with various DSD conditions (Supplementary Table S16). Although small ROHs (⩾ 4 kb) (**Supplementary Table S17**)  Click here for additional data file
Genes (55): FGFR1 LHX3 MAMLD1 PTGS2 NOTCH4 PAX6 SOX8 CALCA GDF9 MAPK3 CYP21A2 FGF8 LEPR GNRHR NCOR1 FRAT1 INSRR CYP17A1 CYP19A1 CYP26B1 DHH DHCR7 SIM1 FZD4 COPS2 KISS1 FOXL2 MAPK1 HSD17B4 MAPK11 HNF1B HSD3B2 ALG12 SOX3 BBS5 AMHR2 FGF2 MAPK14 GHR PTGDS EMX2 SOX2 FGF10 WT1 BBS1 FREM2 ARL6 BBS12 PROP1 HSD3B1 APOA1 BBS4 STAR CYP11A1 GATA6

Column: hgv201612-s2.xls-D1-D3-DSD-Supplementary_Table_2_Summary_of_CNVs_and_ROH_Overlapping_with_DSD_Genes
Caption: the number of variants for analysis by approximately a hundredfold (Tables 1 and 2, **Supplementary Table S2**)  Click here for additional data file
Genes (58): FLT1 RAF1 PDGFRA ATRX CTNNB1 PIP5K1B NOTCH3 FGFR2 NLGN4X GATA4 NR5A2 HSD17B3 PBX1 NR5A1 HHAT FLNA INSR GFRA1 CREBBP PTCH1 PTPN11 CAMK1D CTNNA3 ARX MTHFR CXCL12 PCDH17 DMD ESR1 AXIN1 ESR2 WWOX POR SNRPN PCSK1 AHRR TGFB1 WNT2 ROCK2 TP63 CHD7 OCA2 NR0B1 SRD5A2 SOX9 VAMP7 SHOX NOTCH2 MOV10L1 SOS1 DHRSX EP300 GNRH1 NOTCH1 AR BNC2 CNTNAP3 KRAS

Column: hgv201612-s21.xls-D1-D3-DSD-Supplementary_Table_21_Ratio_of_ROH_in_DSD_Phenotype
Caption: or more patients with similar DSD phenotypic findings (summarized in Supplementary Tables S20 and **S21**)  Click here for additional data file
Genes (87): GNRHR NCOR1 GHR ESR1 CXCL12 HSD3B2 FGFR1 CTNNA3 DHCR7 MAPK3 CALCA LHX3 WNT2 PAX6 HHAT MAPK11 SOX2 NOTCH1 CHD7 FGF2 WT1 FGF7 BBS4 FREM2 PTGS2 FGF10 APOA1 HSD17B4 AHRR MAPK1 LEPR ATRX ARL6 CNTNAP3 FGD1 HNF1B NR5A2 CYP26B1 STAR OCA2 CYP19A1 DHH SOS1 EP300 BBS5 GDF9 MAMLD1 AMHR2 CYP11A1 BBS12 PCDH17 PTPN11 COPS2 FZD4 ARX GATA6 BBS1 CYP21A2 VAMP7 SOX3 SUPT3H KISS1 RHOA AR FRAT1 FOXL2 FGF8 INSRR NOTCH2 GFRA1 ALG12 PIP5K1B MAPK14 CYP17A1 FLNA PTCH1 EMX2 PTGDS SOX8 HSD17B3 PROP1 NOTCH4 GATA4 SIM1 CREBBP HSD3B1 SRD5A2

Column: hgv201612-s23.xls-D1-D3-Imp-Supplementary_Table_23_ChAS_OligoProbe_Marker_Coverage
Caption: ROHs showed good or proportional probe coverage (Supplementary Tables S3, S4, S5, S6 and **S23**)  Click here for additional data file
Genes (215): PCDH17 POR VAMP7 GNRHR MTHFR RBMY1B HSD3B1 KRAS SOX8 FREM2 CLCN4 AHRR MAPK3 PTGDR CYP19A1 NNAT SLITRK6 BNC2 SNRPN MEST MAP3K1 DHCR7 KCNQ1 TP73 HEPACAM2 EIF1AX GFRA1 PPP1R2 GDF9 PCSK1 GADD45B OXCT2 BLCAP TKTL1 LRP5 LHX9 DMRT3 DMRT2 FXN ZWINT PPP1R3A AMHR2 HOXD9 FGF8 FGF17 FST NOTCH4 CREBBP USP9X CAMK1D EP300 NR0B1 CXCL12 WNT2 TP63 FGF10 ZFY APOA1 HSD3B2 UPK3B GPC5 ARX CTNNA3 PTCH1 RPS4X NGF FLNA LHCGR DNAJC15 ZEB2 SOX9 HCFC1 IGF1 CPA4 ROCK2 INSRR KDR IGF2 DDX3X PROP1 HSFX2 KISS1 MOV10L1 C2orf80 ATP10A AR MAPK14 BMP2 FGFR1 PAX6 DMD USP38 VEGFA TSPY1 DDX3Y HHAT GNRH1 CTNNB1 NLGN4X PBX1 MAFB ALDH1A2 PTGS2 FGF2 PDGFRA MAMLD1 RBMY1A1 OLAH BMP8B HSD17B3 TCF21 HSFX1 CHD7 ZNF215 GHR WWOX MAPK11 IFITM3 ARL6 ATRX CYP26B1 ANKRD11 TJP2 TAC3 AMELY SOCS6 NCOR1 GATA4 BBS5 NXF2 EMX2 RAF1 INS KCNK9 FZD4 CYP11A1 TEX13B WT1 TGFB1 TSPYL1 SOX2 DHRSX AKR1C2 SRD5A2 HUWE1 RSPO1 SOX3 CYP17A1 FLT1 HNF1B ESR1 SGCE OTOGL NOTCH2 NR5A1 KDM3A HPGDS HSD17B4 HOXD10 PDGFA KDM5D SNURF TSPYL2 CBLN4 AXIN1 SIM1 PPP1R9A GRIA1 BBS1 LEPR RBMX EIF1AY ESR2 NDN CYP21A2 PTPN11 UTY FOXL2 FGFR2 INPP4B SHOX ALG12 STAR COPS2 BMP8A GRB10 KDM6A FZR1 HES1 INSR CALCA SYCP3 OCA2 CNTNAP3 LHX3 PEG10 NOTCH1 ZFX PIP5K1B BBS12 BBS4 SOS1 MAPK1 DHH GATA6 MAP3K4 KLF14 ACACB FRAT1 PTGDS TBL1X SEMA3D NOTCH3 NR5A2 FAM50B

Column: hgv201612-s18.xls-D1-D3-PE-Supplementary_Table_18_CNVs_in_Position_Effect_Regions_overlapping_with_CNVs_in_DECIPHER; hgv201612-s11.xls-D1-D3-PE-Supplementary_Table_11_CNVs_and_ROH_Overlapping_with_Regions_Known_to_have_a_Position_Effect
Caption: overlapping with DSD genes and CNVs overlapping with position effect regions (⩾ 4.2 kb) (**Supplementary Table S18**)  Click here for additional data file
Genes (19): LCT POU3F4 SHOX SIX3 FOXC1 SHH FOXP2 SOX3 REEP3 PLP1 SOX9 ST6GAL2 TWIST1 RET NR0B1 RUNX2 FOXL2 MAF PAX6

Column: hgv201612-s20.xls-D1-D3-DSD-Supplementary_Table_20_Ratio_Genes_and_CNVs_in_a_DSD_Phenotype
Caption: be recurrent in two or more patients with similar DSD phenotypic findings (summarized in **Supplementary Tables S20**)  Click here for additional data file
Genes (61): BNC2 OCA2 FLNA ESR1 HSD17B3 CHD7 CXCL12 PTPN11 GNRH1 NR5A2 CREBBP PIP5K1B TP63 ARX SRD5A2 ESR2 WWOX AXIN1 PCDH17 GFRA1 AHRR VAMP7 SHOX NOTCH3 AR CTNNB1 PDGFRA NLGN4X ROCK2 HHAT PTCH1 PBX1 MOV10L1 FLT1 CTNNA3 INSR BBS9 EP300 PCSK1 SNRPN TGFB1 SUPT3H CAMK1D CNTNAP3 NOTCH2 GATA4 POR NOTCH1 KRAS WNT2 NR5A1 SOX9 NR0B1 ATRX DMD RAF1 FGF7 FGD1 FGFR2 MTHFR SOS1

Column: hgv201612-s6.xls-D1-D3-DSD-Supplementary_Table_6_Non-Exon_1_Intron_1_CNVs
Caption: CNVs and/or ROHs showed good or proportional probe coverage (Supplementary Tables S3, S4, S5, **S6**)  Click here for additional data file
Genes (49): SHOX TP63 GATA4 INSR PCSK1 BNC2 ANOS1 ESR2 PBX1 NOTCH1 AHRR GFRA1 SUPT3H HHAT TGFB1 CXCL12 ATRX SOX9 ESR1 CREBBP SNRPN PIP5K1B CHD7 OCA2 PDGFRA ROCK2 DMD AXIN1 EP300 RAF1 FLT1 PTCH1 DHRSX AR FGFR2 CTNNA3 WWOX HSD17B3 VAMP7 NLGN4X WNT2 NR5A2 PCDH17 CNTNAP3 PTPN11 MOV10L1 FLNA NOTCH3 CTNNB1

Column: hgv201612-s5.xls-D1-D3-DSD-Supplementary_Table_5_CNVs_Involving_Intron_1
Caption: without CNVs and/or ROHs showed good or proportional probe coverage (Supplementary Tables S3, S4, **S5**)  Click here for additional data file
Genes (12): RAF1 TP63 DMD SOS1 CAMK1D NOTCH2 ROCK2 CHD7 DHRSX CTNNB1 AR BNC2

Column: hgv201612-s9.xls-D1-D3-DSD-Unnamed_1
Caption: patients with DSD and/or Turner stigmata were found to have copy-neutral ROHs (no CNV) (**Supplementary Table S9**)  Click here for additional data file
Genes (8): ATRX FLNA FGD1 ARX MAMLD1 AR SOX3 VAMP7

Column: hgv201612-s10.xls-D1-D3-DSD-Supplementary_Table_10_Small_ROH_Overlapping_with_Previously_Described_Small_ROH
Caption: of ZWINT to 634 kb (INPP4B, USP38). Comparing these reported regions with our data (**Supplementary Table S10**)  Click here for additional data file
Genes (10): PPP1R3A HEPACAM2 SLITRK6 INPP4B SEMA3D ZWINT SOCS6 GPC5 USP38 GRIA1

Column: hgv201612-s15.xls-D1-D3-DSD-Supplementary_Table_15_Small_CNVs_from_DSD_Cohort_versus_Small_CNVs_from_DGV_and_ClinGen_Databases
Caption: subjects from 23 studies,13 and approximately 75% (225/301) of our CNVs were not overlapping (**Supplementary Table S15**)  Click here for additional data file
Genes (61): PCDH17 BBS9 PDGFRA PCSK1 TGFB1 ANOS1 PBX1 NOTCH3 NR0B1 SOS1 SHOX GNRH1 AXIN1 WNT2 DMD PIP5K1B MOV10L1 ESR1 FLNA CNTNAP3 GFRA1 ARX WWOX BNC2 PTCH1 EP300 RAF1 OCA2 TP63 SOX9 INSR ROCK2 FLT1 PTPN11 FGD1 HSD17B3 NR5A1 CTNNB1 POR ATRX CHD7 KRAS NLGN4X AR CAMK1D NOTCH2 SRD5A2 CREBBP SNRPN ESR2 CTNNA3 NR5A2 FGFR2 SUPT3H GATA4 CXCL12 HHAT AHRR NOTCH1 VAMP7 DHRSX

Column: hgv201612.nxml--Gene
Caption: (SOX9). Using 1 kb as the lowest limit of detection, our retrospective CMA of 5**2**  Summary of DSD genes with recurrent and overlapping CNVs and ROHDMDWWOXNOTCH3TP63ESR2AXIN1KRASTGFB1EP300CTNNB1PTPN11PDGFRAMOV10L1FRAS1BNC2NLGN4XNOTCH1PBX1DHRSXPCDH17AHRRPIP5K1BOCA2SOX9SRD5A2CXCL12SHOXGFRA1FLNAARFAM167A-AS1 (C8orf12)RAF1INSRPTCH1SNRPNSUPT3HKANK1CTNNA3NR5A2ESR1ATRXGRIP1CNTNAP3VAMP7FGFR2FLT1ROCK2CHD7NR0B1PCSK1ANOS1 (KAL1)e
Genes (49): TGFB1 SRD5A2 MOV10L1 PCSK1 TP63 FGFR2 PBX1 ESR1 GFRA1 GRIP1 ESR2 OCA2 SNRPN SUPT3H NOTCH1 INSR PTPN11 NOTCH3 EP300 KANK1 VAMP7 CXCL12 CHD7 PIP5K1B PCDH17 FLNA PTCH1 AXIN1 NR5A2 DHRSX RAF1 PDGFRA AHRR WWOX KRAS BNC2 NLGN4X FLT1 SOX9 FRAS1 ATRX AR DMD CNTNAP3 NR0B1 CTNNA3 ROCK2 SHOX CTNNB1

Column: hgv201612-s24.xls-Sheet1-Unnamed_1
Caption: other 125 genes (DSD, imprinted, position effect) with CNVs and ROH (GeneMANIA; http://www.genemania.org/). See **Supplementary Table 24**  Click here for additional data file
Genes (59): OCA2 SHOX ROCK2 PTCH1 NCOR1 MAPK11 MAPK1 WNT2 NR5A2 RAF1 NOTCH4 INSRR NLGN4X TP63 TGFB1 SNRPN WT1 LEPR PTGDS PROP1 KISS1 MAMLD1 KRAS SIM1 ANOS1 MTHFR PIP5K1B MAPK3 KANK1 HSD3B1 PTPN11 SOX8 PAX6 STAR INSR NOTCH3 PDGFRA MOV10L1 SUPT3H SOX9 NR5A1 NR0B1 PCDH17 HSD3B2 MAPK14 SOX3 NOTCH2 LHX3 SOS1 POR PBX1 RHOA PCSK1 HSD17B4 WWOX VAMP7 SOX2 PTGS2 NOTCH1

Column: hgv201612-s16.xls-D1-D3-DSD-Supplementary_Table_16_Small_CNVs_Overlapping_with_DSD_Genes_versus_CNVs_in_DECIPHER
Caption: CNVs (33–50 kb), including CHD7, ANOS1 and WWOX, in patients with various DSD conditions (**Supplementary Table S16**)  Click here for additional data file
Genes (61): CNTNAP3 EP300 FGF7 DHRSX NOTCH2 NOTCH1 NLGN4X CTNNB1 AR GFRA1 FLT1 GATA4 KRAS PBX1 AHRR CHD7 WWOX SOX9 ARX FLNA NOTCH3 NR5A2 CXCL12 ROCK2 POR CAMK1D MTHFR GNRH1 SRD5A2 PCDH17 PTCH1 MOV10L1 INSR WNT2 SOS1 FGFR2 HHAT BBS9 PDGFRA ATRX OCA2 PIP5K1B BNC2 AXIN1 SHOX FGD1 DMD CTNNA3 ESR1 VAMP7 CREBBP SNRPN TGFB1 PCSK1 TP63 ESR2 HSD17B3 RAF1 NR0B1 PTPN11 SUPT3H

Column: hgv201612-s7.xls-D1-D3-DSD-Supplementary_Table_7_Segmental_Duplications_and_Repeat_Elements
Caption: 108 CNVs, with segdups located in DMD and DHRSX showing the highest CNV frequencies (**Supplementary Table S7**)  Click here for additional data file
Genes (61): NR0B1 SNRPN GATA4 ARX ATRX AXIN1 WWOX DMD TP63 TGFB1 GFRA1 SOX9 NR5A2 ESR1 FLT1 KRAS NOTCH1 SUPT3H CHD7 ROCK2 PDGFRA POR CTNNA3 PBX1 FGFR2 SOS1 CXCL12 CNTNAP3 PTCH1 FLNA AHRR NOTCH2 AR NR5A1 EP300 PTPN11 ANOS1 MOV10L1 SRD5A2 NOTCH3 WNT2 BNC2 PCDH17 DHRSX FGF7 CAMK1D HHAT INSR NLGN4X BBS9 HSD17B3 OCA2 PIP5K1B VAMP7 CTNNB1 PCSK1 ESR2 RAF1 SHOX CREBBP MTHFR
